Source: Rummagene, which extracts columns of genes from supplementary tables. Genes are given as human symbols even where the study used another organism, and not in the table's order.

Genes (1534): DPT, CASK, DSC3, POFUT3, PIK3R1, TOPBP1, DEFB128, TMPRSS11B, TCEA3, ELK4, NAP1L4, GDA, C14orf93, SNRPG, STMP1, GFRAL, LGALS9, DOK2, NR1D1, YWHAE, ARL1, NT5E, SH3GL2, COQ9, CIRBP, PSMA7, OPALIN, FAM24B, LDOC1, SOX10, ADSS2, CD96, PIPOX, TCP1, C16orf54, ABHD14A, CFAP300, TLR3, KDR, TMA16, APLN, SMPDL3A, KIAA0319L, GPC2, SFN, NR1H4, ALAD, CMTR1, NTRK3, SDF2L1, COASY, C4BPB, OLFML1, IL12RB1, CYB561D1, GPHN, PYCARD, SMCO1, ADGRF1, PRSS2, MPZL1, DHX9, RAB3IL1, SERPINE1, RSRP1, DSCAM, TNFAIP1, RSPO1, KPNA6, CREG1, MAP4K1, BTG1, RNF128, ENO2, MRPS14, XG, PDE4C, RRAS, ACHE, ST6GALNAC2, TRIM5, LCP1, GM2A, USF1, CD177, LRATD2, NT5C3A, NKD2, PECAM1, UNC119B, STMN3, FETUB, CDH12, PIAS3, UGT1A1, HSCB, HPRT1, FRRS1L, LDHA, IL2RB, KLC1, GID8, DNAJB9, NDP, MED1, MYL6B, EIF4H, CTSB, ACAD8, NRG2, EIF2S1, BCL2L2, CASP2, NUDT1, UQCRB, ENO3, TRAPPC3, NAIF1, MAZ, LMO4, EMC4, GDI1, AHCYL1, C4orf36, CCDC9, AP2A2, RBBP6, NDC80, C4B_2, TYK2, MAP1LC3A, SPC25, LCN2, MEP1A, SPAST, CLN5, PRDX1, ADGRE2, ATXN3, ALDOB, DESI1, SAP30L, DDI1, SPR, FCRL1, GNAI3, DPYSL4, C18orf32, SYAP1, PPM1A, INIP, CT45A1, ADAM11, BUB1, SH3GL3, PDZD7, AKR1C3, RRM1, RPAIN, CLEC10A, SORCS3, LY6G6C, IL22, PDLIM5, JPT2, IGSF9B, IL15, CHFR, BPI, REPS2, CHCHD7, KBTBD11, DCPS, ME1, HPGD, SLC41A2, CAPSL, SRC, ELAPOR1, CCT8, YWHAZ, RBM18, SEL1L2, POLI, HID1, IFNW1, ARRB1, ZNF41, LRSAM1, ARMC3, TAPBP, CARS1, ARSK, RAC3, UBTD2, LIMK1, SIRAL1, SNU13, SNAP29, CASP3, CAVIN1, ZNF263, ALDH6A1, STAMBP, BICD1, GPI, COQ7, TNFRSF1A, ZNF18, OSBPL9, CBR4, USP14, GNG11, CDKN3, CRYZL1, EPHA4, DDHD2, ACP3, TSPEAR, TAT, KIR2DS4, RRM2B, RAB24, TADA2A, AP1S2, EQTN, TMEM108, GMPR, EXOSC3, MMP13, DMKN, PREP, NMRK2, LANCL2, ARL5A, SH3BP5, CFAP36, HTATIP2, TCF4, SPACA3, UNC5C, ABCC6, C1orf162, DEFB1, THRB, CD6, MITF, TRH, BMF, TRIML1, FDCSP, PRDM1, ZWILCH, LYRM1, MGAT2, LBP, C1QL1, PLEKHA3, NACA, GSPT2, ERC1, CALCR, SHISAL1, TPD52L2, HS2ST1, TSNARE1, USP15, NECAB3, SIAE, AGRN, GNE, KDSR, NUDT15, DPEP2, COA3, ANXA2, INSL6, HSPH1, LRRC75A, CRLF1, EID3, AKT1, AKR1C4, PCLAF, ALDH1B1, MYL12A, VSNL1, DHFR, ECH1, HNRNPK, SCGB1D2, PSG3, H1-2, MGAT4C, XPNPEP1, NLRP10, NAP1L2, BUD31, DLG3, CHST15, EVA1B, ENGASE, CD79A, QDPR, CD300A, SMAP1, OLFM3, TLR2, MRPL2, NPEPL1, ST8SIA4, MDK, VPS25, PIP4K2A, ADPRH, GPX5, SYNJ2BP, TBCB, B3GAT3, PPFIA1, SH3BGRL3, SEPTIN10, EVPL, CAPNS2, DIDO1, HNRNPLL, SYT2, PRX, MARK3, NFU1, RBP1, UBA2, PRPSAP1, ZNRF3, CABP7, METTL1, LETMD1, MAPK8, CCL25, EMC1, VPS9D1, EIF5A2, TRAPPC6B, ANXA11, ANP32A, GMNN, SLC26A7, CCDC24, PLA2G12B, TBC1D25, SELENOS, CARTPT, MED4, CLEC4D, SHISA2, PFDN2, SULT6B1, AADAT, POMGNT1, MCF2L, RNF215, YAP1, PDCD1, PLA2G1B, MPPED2, SCGN, OSTN, IDUA, TNFSF18, A4GALT, IFNG, BATF3, INSL3, IFI16, MBD4, LRRC74A, HPD, NABP1, ELAC1, DCAF12, MPC1, XPO5, NIP7, UBE2F, RLBP1, TNFSF15, CCL7, PHF11, SATB2, PA2G4, KLK14, MSX2, NDUFA2, IFNA14, STMN2, TBXAS1, ARPP19, GTF2I, PURA, MTRF1L, KLHL7, SRRT, EPHA2, FSCN1, MLEC, POU2F1, SUMO2, TNFRSF10A, LGALSL, ZNF483, SELENOW, IL25, HMBS, EDN1, IFNL1, IL17D, ARF1, PDCD5, CD63, ORC6, CARD9, AK4, CSDC2, GAN, GCKR, METAP2, ST6GAL2, GZMK, MZT2A, UBE2D3, ASCC2, RPP25, RBM17, PAK4, RBFOX1, THPO, USB1, EFNB1, PEBP1, ACBD4, RNF122, RAET1L, EDDM3A, CRK, TMEM38B, TSSK1B, NT5DC1, USP25, CYTH1, DAP, PRXL2A, S100A14, NR4A1, MMP10, DYRK3, PGLYRP4, PGRMC2, CPQ, LCAT, PMEL, MAD2L1, FH, POU6F1, GNG12, USP1, FMO3, YIPF6, ADSL, APOC3, AGA, RILPL1, ERMAP, RAB17, TNFSF13B, SLIT2, GHRH, SPCS1, COL1A1, SARS2, WDR48, RPS19, DSG2, FAM162A, EMG1, SRPK2, PICK1, PLA1A, NAA80, CCNE1, EDAR, ACP5, TRIM54, MAP2K1, MAP1LC3B, BRAF, TNFSF8, KLRB1, KPNA5, MAT1A, CD200R1L, BPIFA2, CUL9, DKK4, BMP3, LHCGR, ING4, HDGF, KCTD3, PHEX, MRPL38, GSTM3, IL1RAPL2, CD5, NRAS, CDK16, LRFN4, DNAJC4, MAPRE3, DOCK9, ARFIP1, ATIC, CHN1, PFDN5, PCNA, EDF1, PAPPA, CGA, THYN1, TMED9, HK1, WNT10B, LILRB5, ME2, SAMD12, IGFL3, PLS3, RCAN3, HMGN1, PPP1R8, TMEM132C, PLEKHM2, AUH, MMP14, HRG, COA7, IL10, NMS, KLK6, ACBD7, PIWIL1, TNFRSF1B, ABL1, SYT6, PGAM1, KAZALD1, OLIG1, CDH4, TPH1, ANKS3, FYN, SPINK13, SUMO3, TEC, HAGH, LYPD8, TFB2M, FN3K, TPP1, PKDCC, BIRC3, FNDC4, GAL, IFNL3, ALDH1A3, CPLX2, MFN1, OGN, ZNF526, PDZD11, SMAD5, SPATA31D4, CLEC11A, GPN1, TBCA, NAP1L1, BRD4, BECN1, AGAP3, HAX1, TEAD3, IL20RA, SLAMF7, ZNF23, LYSMD3, PSME1, NFATC1, PRKAR1A, COX7A2L, CAST, POTEM, DEFB108B, TXNDC11, IL36B, CKMT1B, COX19, PSMD11, ATP5F1B, BRD1, CNOT9, IDI1, TNKS, DLG2, P4HA1, COLEC12, CDKN2D, ITPA, PEX14, NAA50, POMGNT2, ATP5PF, CDKN1A, RECQL, RPS6KA3, MTMR7, PHOSPHO2, PRR27, CYSRT1, IRF4, MMP12, BAG1, LRP2BP, POMK, KIF23, FGFR3, DEFB104A, PPM1G, PPCDC, DPYSL3, MYZAP, CCL26, ARMC5, RPL26L1, NAE1, PGP, ALDH7A1, SFRP4, PTPMT1, TREML1, DDR2, EPB41L1, PTTG1, H3C1, AIDA, ATP5IF1, SHOX, DCXR, CLEC2L, NAGS, THRA, OTOR, NELL2, DDX6, MARVELD2, PLEKHO2, CDC42EP4, PPP1R1A, COMT, USP2, ACOT12, NEUROG3, OXSR1, HECW1, IL7R, GCNT1, GALNT14, MAGED1, BACC1, TMEM70, COMTD1, SETD3, CLIC3, ADAM12, MEOX1, FZD8, FTMT, PTPN1, BMERB1, ATOH1, GALNT13, DLK1, ITLN1, PC, POGLUT1, POLR2J, OTULIN, ALDH3A1, KERA, ELAVL2, ARRDC5, KLKB1, GGA3, STOML2, RLN3, UNC93B1, SOX2, ARL2, BCAM, PLTP, ERBB4, FAM20B, TNNI2, PSMD9, TJP1, FABP4, NXT1, NT5M, FAM3B, LIN7B, HOPX, NAALADL1, SMAD4, FKBP1A, PRPS1, LY86, TGFBR1, AMT, PGD, PHF3, RUNX3, ALKBH3, ITGAV, JARID2, CKM, MAGOHB, MDGA1, POLR1C, PFKFB1, GRID2, SCN4B, CNTN5, CHRNA5, SDCBP2, C2orf66, PRDX3, BCL2L10, NCOA7, PDXP, PSMB3, OIT3, PSENEN, F11, COL20A1, DBT, PLEK, ZNF382, LIFR, SHD, TF, NRBF2, RIGI, CD2, COMMD10, RAB31, YWHAG, HSD17B1, DCUN1D3, SARS1, CRELD1, AKT2, NUDT7, DARS2, MAP2K4, ARHGAP24, BPHL, MLN, NDE1, IRF6, DLAT, VAMP2, POGLUT3, MTMR6, CD79B, RBBP9, CD84, DIAPH1, CLEC12A, CLIC4, ERLEC1, COPS8, CD40LG, BTN3A2, MNDA, PDHX, HSD17B8, GPC4, EML2, PPM1D, UBXN2B, TBCEL, SH3GLB2, SPINK6, TLNRD1, COMMD7, DLL3, TAB1, WBP1L, SKP1, GCH1, RAB11A, RIOX2, CXCL9, FOXRED1, TPP2, CHEK2, PPP1CC, APOH, ELANE, DYNLL2, SPANXA1, APOL1, TIFA, GLRX5, PDCD6, RABIF, ADH1A, VHL, H2AC1, ARTN, NRGN, GRPEL1, GZMA, IMPA1, ISOC1, MCL1, CSK, ANOS1, MPO, IL2RA, MEPE, SPON1, ICAM4, BCDIN3D, PGLS, PMVK, FCRL6, NPTX1, SPON2, NUDT3, TCEAL4, GIMAP4, UBE2D2, LGSN, PPBP, ATE1, GREM1, NRXN3, VSIG8, NME7, SPINT1, PADI4, QSOX2, CAPNS1, HDAC2, DGCR2, URM1, PKP2, SLC6A16, VIT, LACTB2, LCNL1, MEIS2, GP1BB, POLR2I, TRUB1, PTER, SYCE1L, UBE2Z, NUDCD3, CYTH4, TCEAL2, MAP1LC3B2, PSTPIP1, RAB3A, DTYMK, ANXA13, TCEAL3, EEIG2, PADI2, FASLG, KRT72, GXYLT1, PAPPA2, ICAM1, EPOR, PLBD2, LMNB2, HSD17B14, C1QTNF5, SIAH1, CAMLG, TEPSIN, CILP, AK5, APOB, OPHN1, HGF, ITPRIPL1, VSIG4, SAP30, EPHA7, BIRC2, COL6A2, UNC5B, ADH1C, PALM, SIGLEC14, B4GALT5, CLUL1, ATP1B2, BCAT2, SENP7, NECAP2, CHST9, CEBPB, MAD1L1, TMPRSS6, VPS53, NLGN3, CLXN, SDF2, FAM174A, RDX, ANKRD54, WFDC3, LRRK2, NR5A2, DMBT1, BMPR2, DOC2B, CARD18, PTGES2, NFIA, LRTM1, CCDC50, C1QTNF4, ATG7, OAS1, SUB1, CISD2, SDHAF1, MBNL1, CYP2C19, DKK3, CBX3, RNASE6, ARL4D, CD300C, PPID, APOL2, RAD51C, OTUD7B, SHMT2, TCP11, TMOD1, RHOC, NARS2, TFF3, RBBP4, LGALS8, PVRIG, ACAT1, ARHGEF16, TPRKB, ADAMTS15, ARL8A, FCHSD1, RDH16, ADGRE5, LEMD1, PRSS3, SULT1B1, SERPINA6, CAMK2N2, CASP8, IRF3, CRP, SRGN, DNAJA4, SEZ6L2, CFH, ROGDI, PDAP1, HBD, MED28, VASN, RELL2, NDUFB6, RAB33A, PRDX5, FGF1, FABP6, S100A4, C1QL2, CDKN2C, PSMB10, COQ10A, EPHA6, PDCL3, DNPEP, MVD, SERPINA1, ART4, JOSD1, C1QTNF9, MYO6, PDE1B, TOM1L2, IFNAR1, GMPS, CCN5, ACBD6, TIMM13, DUSP18, ADAM10, HMOX2, TNFRSF14, ASTL, CTSF, BPTF, ANKRD45, GFUS, PKLR, TYMS, MTHFD1, PPP3R1, FAM3D, YBX1, PGLYRP2, LRIT2, RASSF2, PID1, SAT2, TCAP, BMP7, LRRTM1, MAN1C1, CSTPP1, COL9A3, ANKRD2, CLIC5, GPT, PTPA, IL5RA, ARHGEF7, MAPK3, PHYHIP, FUNDC1, CFL1, DOK1, RALYL, MRTO4, TCL1A, RAB14, TNFRSF11A, NSMCE2, ADAMTS5, RAD23A, CDYL2, ALKAL2, CD82, BCAN, LCTL, ABHD4, PLPP4, DBNDD1, TRIM40, ZRANB1, ADSS1, RAB5B, TMOD3, TSEN34, VPS29, AGAP2, LDLRAD4, FUCA1, CDH6, KIRREL3, CT55, LRIT3, SAP18, B2M, GJD2, FTHL17, TLR5, TIMM21, STAR, PYGB, ZNF566, GAS7, CRAT, ITSN1, FTCD, DAPK2, ASB8, CLEC4G, TOX3, HSPA6, MMACHC, CA2, TK2, CHIT1, EFHD2, STX3, ESS2, CYRIA, ST8SIA1, WWC1, APAF1, LONP1, STARD7, TGFBR2, IP6K2, SECTM1, FGF2, DYRK2, PFKM, ASAP3, CYB5D2, FAM9B, TAX1BP1, CXorf38, PGPEP1, MTMR1, FOXL2, CHMP2A, ALOX15B, METTL3, TP53I11, PPIC, PFDN4, VARS1, AKR7A3, ATP6V1F, APRT, SMR3A, GSTA3, PNOC, CEACAM3, PLCG2, HCN1, UGP2, ASL, PEA15, RAB38, POFUT1, FOXJ2, SELL, ISG15, MVK, DPYS, ARHGEF2, GRAP, BCAR3, CDKN2B, RETN, F10, BRK1, OTC, CREB3L1, TXNIP, RP9, DHRS11, HERC4, ETHE1, CD3E, MIMS1, AGR2, AAGAB, S100A9, C15orf40, HSPA9, APOBEC3G, NAA20, CCL2, PLA2G2A, PLEKHF2, C6orf89, KEAP1, RARRES2, RBM4, WWP2, ZG16B, EOLA1, CRADD, APCS, ULBP1, ST8SIA6, C1orf50, ANXA8, ELMO2, MOB4, HBZ, ARL5B, NT5C3B, MADCAM1, CXCL8, NRBP1, PPM1M, SMC3, ADCYAP1, PHPT1, B3GAT1, CHGB, GDPD1, GLUL, PCBD2, HIKESHI, S100A13, DIPK1C, GCG, DNAJB6, RND1, MTFR1, PIN4, NGRN, ROS1, PGK1, IVD, C1orf56, TLK1, PCK1, NGDN, MAGI2, ARHGAP26, BLVRB, CBARP, CAPN3, DSC2, GSTK1, SMIM24, GAA, DSTN, WFDC1, JAM3, DCUN1D5, CST5, ENG, CCDC89, MYBPC1, YWHAB, STX10, TBC1D22B, SPATA24, FBLN5, PTGDS, TIPRL, FGF4, CD36, NCR3, SNF8, SERF2, BUB1B-PAK6, AOC1, NEK7, MMP3, ARHGAP5, LIN7C, STATH, VWA2, SNRPF, PNLIPRP2, AP1G2, OLA1, HMGB3, C1orf198, MIEF1, MED20, MZB1, LRRN1, CSRP2, SMOC1, GGCT, ZNF415, GALE, RER1, SMARCC1, HIBCH, KCNN1, MYL3, AKR1C2, SLTM, BLOC1S3, STX17, PGA4, FOLR2, MYOC, CCPG1, RPIA, FMOD, CST4, LGALS7, ARHGDIA, MATK, NAPB, SPIN1, AHSA1, AHSG, ST6GALNAC1, ADGRD1, MAGEA10, LST1, ADGRG1, LIMD1, CACNB3, DEFB115, CST7, BLVRA, RFNG, GEM, EIF5A, BET1L, SERPINB9, S100A16, OSBPL1A, BCL2, CREBL2, PRAME, BPNT1, KIFBP, KIRREL1, NCBP1, CBLIF, CCT7, TAF12, DUSP28, SNRPD2, SEPTIN3, HES5, BAG3, TSR3, HLF, FAM209B, FSTL3, EEF2KMT, SRI, ABHD5, IL22RA1, JAK2, HECW2, HS3ST4, KLHL41, BAD, RBP4, CDH20, DYTN, S100Z, SAMSN1, KLB, STK10, GLIPR1, PAGE4, CDH2, KCTD2, DYNLT3, UAP1, CCN2, PDHB, DPCD, MYSM1, SUMO4, SET, UCHL5, CSNK2B, DYNLRB1, SYT13, CHD7, UBE2M, NDUFAF3, TNFSF11, TTL, APOBEC2, AZIN1, PTN, FOXO1, CMC4, EXOG, GLRX2, SEMA6B, APOA2, IL31RA, PCSK1N, SPN, MDH2, BLOC1S6, RDH10, CD5L, ABR, FOSL2, DPYSL5, IKBKG, RHOB, PIM1, PDZK1, G3BP1, RBL1, SORD, PES1, MYBPC2, TTC17, TMEM221, INHBB, NSUN6, SCUBE3, RELB, GSTZ1, ACRV1, DLG4, TPSG1, FUT5, WNT5A, FBL, UBQLN2, QPCT, DKK1, METTL26, COL15A1, NRXN2, HYKK, TAGLN2, HNRNPAB, CTSG, HPGDS, EDIL3, PLA2R1, PNP, NUDCD2, DDI2, PTPRU, COPS2, UMODL1, LOC100533997, MYOM2, SPINK8, SERPINI2, PPIL1, DEFB121, RAB3C, L3HYPDH, NTAQ1, FCER2, PSME2, LRFN3, NUBP1, SLC25A18, SAXO6, LMO3, HNRNPD, EFS, NDRG3, MME, GALK2, EPHB1, CRACR2A, DNAAF19, SIRPA, ELK3, PCDHB10, H2BC26, PDK2, RPS6KA1, CA10, HOMER1, ALDH2, KPNA1, PDGFRL, FBP1, MAPK6, PPIF, CBX2, MRPL14, SEC14L4, ATP6V1C2, KMT2C, WFDC5, CTF1, SH2D3C, KRT19, TEX29, FCN1, CDK5RAP3, AIMP1, PGM5, AGO2, HMGN3, INA, SGTA, ARRDC3, GCLM, VPS4A, IFIT2, CPLX3, PHYHIPL, FAM89B, H2BC12, ARFGAP1, TACSTD2, LANCL1, GK5, ACADS, GBP1, BNIP3L, IFRD1, CELA2A, RAD23B, NPW, PRLH, UBAC1, FAM241A, TNFRSF17, ITPK1, TNFRSF6B, TDP1, CDC42BPB, BPIFB1, LMAN1, FBLN1, PLBD1, UBE2S, IMMP2L, POP7, TSTD1, MNX1, NMRAL1, SOSTDC1
Column: ACEL-24-e14439-s001.xlsx-Supplementary_Table_1-Supplementary_Table_1_-_1_534_Proteins_identified_by_feature_selection_using_the_weight_of_evidence_and_information_value_measure_0_3

Genes (6): SPC25, TBCA, CHCHD7, S100A13, CCL25, LRRN1
Column: ACEL-24-e14439-s001.xlsx-Supplementary_Table_2-Unnamed_1

Genes (7): LRRN1, TBCA, S100A13, CCL25, OTULIN, CHCHD7, SPC25
Column: ACEL-24-e14439-s001.xlsx-Supplementary_Table_3-Supplementary_Table_3_-_Effect_sizes_of_of_independent_protein_predictors_that_differentiate_between_APOE4_AD_and_APOE4-_AD_patients

Genes (50): SELENOS, ARL2, KCTD2, CCDC24, CLEC4D, DDI2, TSSK1B, CTF1, NECAB3, CHFR, CYB561D1, PICK1, ZRANB1, EFS, HAX1, NFIA, HYKK, NAALADL1, MAP1LC3B2, FOXO1, MOB4, MAGED1, MYBPC1, ALAD, CABP7, ZNF483, ARL1, PTPMT1, TBCEL, AGR2, DCUN1D5, TP53I11, CRYZL1, RDH16, COMTD1, NUDT7, VPS29, DYNLT3, RNF215, RNF128, SNRPF, RND1, PLEKHO2, UCHL5, ATE1, WNT10B, MTMR7, MVK, KRT19, IRF6
Column: ACEL-24-e14439-s001.xlsx-Supplementary_Table_4-Unnamed_1

Paper: PMC11984689
